Gene lists read by software from the paper's tables and supplementary files (Rummagene). Names were converted to human gene symbols, whatever the organism studied; row order is not kept.

Genes (36): ALPL, ANGPT1, BGLAP, BMP2, BMP7, CCL2, CCL7, COL1A2, CSF1, CXCL8, FGFR2, GAPDH, GUSB, HGF, IDO1, IGF2, IHH, IL10, IL1RN, IL6, MMP9, OAZ1, PTGS2, RUNX2, SEMA3A, SMAD5, SOX9, SP7, SPP1, TNFAIP6, TNFRSF11A, TNFRSF11B, TNFSF11, VEGFA, VEGFB, WNT16
Column: ADHM-13-0-s001.docx-0-Gene_Name

Genes (38): ALPL, ANGPT1, BGLAP, BMP2, BMP7, CCL2, CCL7, COL1A2, CSF1, CXCL8, FGFR2, GAPDH, GUSB, HGF, IDO1, IGF2, IHH, IL10, IL1RN, IL6, LGALS9, MMP9, OAZ1, PTGS2, RUNX2, SEMA3A, SMAD5, SOX9, SP7, SPP1, TNFAIP6, TNFRSF11A, TNFRSF11B, TNFSF11, VEGFA, VEGFB, WNT16, WNT5A
Column: ADHM-13-0-s001.docx-0-HUGO_Gene

Genes (8): BMP2, IL10, IL6, MMP13, MMP2, MMP3, SPARC, VEGFA
Column: ADHM-13-0-s001.docx-1-Soluble_Factor_Name

Genes (33): ALPL, ANGPT1, BGLAP, BMP2, BMP7, CCL2, CCL7, COL1A2, CSF1, CXCL8, FGFR2, HGF, IDO1, IGF2, IHH, IL10, IL1RN, IL6, MMP9, PTGS2, RUNX2, SEMA3A, SMAD5, SOX9, SP7, SPP1, TNFAIP6, TNFRSF11A, TNFRSF11B, TNFSF11, VEGFA, VEGFB, WNT16
Column: ADHM-13-0-s001.docx-2-Unnamed_1

Genes (17): ALPL, BGLAP, BMP2, BMP7, COL1A2, FGFR2, IGF2, IHH, MMP9, RUNX2, SEMA3A, SMAD5, SOX9, SP7, SPP1, TNFRSF11B, WNT16
Column: ADHM-13-0-s001.docx-3-Gene

Genes (13): CCL2, CCL7, CSF1, CXCL8, HGF, IDO1, IL10, IL1RN, IL6, PTGS2, TNFAIP6, TNFRSF11A, TNFSF11
Column: ADHM-13-0-s001.docx-4-Gene

Paper: PMC11518655
